Paper: PMC8744249
Source: Rummagene, which extracts columns of genes from supplementary tables. Genes are given as human symbols even where the study used another organism, and not in the table's order.

Column: 13148_2021_Article_1213.nxml--Unnamed_9
Caption: A full list of significant dmCpGs (FDR < 0.05) can be found in Table **2**  List of significant differentially methylated CpGs associated with various CMD markersMED22EGLN2IntergenicFAM46ALYSMD2RP11-279F6.1/ RP11-253M7.4SCAIC18orf8TTYH3FBXW7TMEM57ROR1
Genes (10): TTYH3, MED22, MACO1, EGLN2, FBXW7, TENT5A, ROR1, RMC1, SCAI, LYSMD2
